Paper: PMC5074499
Source: Rummagene, which extracts columns of genes from supplementary tables. Genes are given as human symbols even where the study used another organism, and not in the table's order.

Column: pone.0165268.s007.docx-0-Gene
Caption: 80K-H (PRKCSH), and Solute carrier family 38 member 5 (SLC38A5) (Fig 2A and 2B, **S2 Table**)  Differentially expressed genes by EdgeR analysis for mRNA sequencing data, genes with >1 FPKM.Related to data in Fig 2.(DOCX)  Click here for additional data file
Genes (37): ADAMTS7 AGAP3 ANXA3 BMP7 CACNA1H COL3A1 CXCL5 DAZL DKK2 EOMES FAM110C GABRP GDA GRM4 HIP1R IFITM3 IGFBP7 ISYNA1 JAG2 LCP1 LRFN5 LUM MAMDC2 MDFI MIXL1 MSX2 NANOS3 OLFM2 PCDH18 PIDD1 PLEKHN1 PPP1R16A PRKCSH PRRX1 RPRM SLC38A5 TUBB2A
